Paper: PMC11468049
Source: Rummagene, which extracts columns of genes from supplementary tables. Genes are given as human symbols even where the study used another organism, and not in the table's order.

Column: 12987_2024_Article_580.nxml-Table_2-Gene
Genes (9): CLDN5, LRP1, OCLN, ABCG2, SLC2A1, AGER, ABCB1, TJP1, APOE
